Paper: PMC4491672
Source: Rummagene, which extracts columns of genes from supplementary tables. Genes are given as human symbols even where the study used another organism, and not in the table's order.

Column: cancers-07-00585.nxml--Reference_s
Caption: picture of the key players involved in the invasive process in HNSCC (Figure 1). **Table 1**  Summary of illustrative findings related to invasiveness from gene-expression profiling studies in HNSCCYe et al. [65]; Nagata et al. [66]; Kainuma et al. [67]; Kondoh et al. [68]; Choi and Chen [69]MMP-3MMP-9MMP-10MMP-13MMP-2uPAITGA3ITGA5Ye et al. [65]; Gottschlich et al. [70]CXCL1CD28CD3DCD4IL-18IL-2Kondoh et al. [68]; Yu et al. [53]MHC-IIGottschlich et al. [70]; Yu et al. [71]IL-8Gottschlich et al. [70]; Sun et al. [39]STAT-3PI3KNOTCH
Genes (13): CD28 CD3D CD4 CXCL1 IL18 IL2 ITGA3 ITGA5 MMP10 MMP13 MMP2 MMP3 MMP9
